Gene lists read by software from the paper's tables and supplementary files (Rummagene). Names were converted to human gene symbols, whatever the organism studied; row order is not kept.

Genes (16): AGPAT1 DGKB DGKE PLD1 DGKG DGKQ DGKD DGKH DGKI AGPAT2 AGPAT5 DGKK GPAT4 DGKA AGPAT4 PLD2
Column: 41467_2025_66474_MOESM1_ESM.pdf-3-Gene

Paper: PMC12749901
